Paper: PMC11969495
Source: Rummagene, which extracts columns of genes from supplementary tables. Genes are given as human symbols even where the study used another organism, and not in the table's order.

Column: dti-19-18_supplementary_material.pdf-4-Gene_symbol
Genes (13): ADH4, COL12A1, COL25A1, COL6A1, COL6A5, COL6A6, GFPT1, HSPG2, MACF1, MLF2, RMDN1, RYR2, SLC17A6
